Gene lists read by software from the paper's tables and supplementary files (Rummagene). Names were converted to human gene symbols, whatever the organism studied; row order is not kept.

Genes (11): BBS9, PLAC8, C7, C4A, C9, C6, SUPT20H, C3, C12orf57, C2, C5
Column: ijms-22-10528.nxml--Donor
Caption: was used in the characterization experiments, and their ages and allocations are described in **Table 1**  Donor characteristics and experimental involvementC1C2C3C4C5C6C7C8C9C10C11C12C13C14C15C16C17C18C19

Paper: PMC8508887
